Source: Rummagene, which extracts columns of genes from supplementary tables. Genes are given as human symbols even where the study used another organism, and not in the table's order.

Genes (5): SLC44A1, GMPS, ETV3, TRIM71, RAVER2
Column: biomedicines-10-00391.nxml--mRNA_Target
Caption: The network table of predicted miR-99a-5p targets includes 5 mRNAs (**Table 2**)  Strongest negatively expressed mRNA targets predicted to be regulated by miR-99a-5p during induced pluripotent stem cell differentiation into hiPSC-CMsTRIM71GMPSSLC44A1RAVER2ETV3

Paper: PMC8962266
